Paper: PMC10222693
Gene lists read by software from the paper's tables and supplementary files (Rummagene). Names were converted to human gene symbols, whatever the organism studied; row order is not kept.

Column: vetsci-10-00338.nxml--Protein_Gene
Caption: showed the same trend as the TMT results between the HFE and LFE groups (**Table 2**)  Confirmation of DEPs detected in the TMT analysis using PRM analysisAHSGSERPING1CFICKBANGPTL8P4HBPRDX2PTX3PCSK9LECT2
Genes (10): AHSG ANGPTL8 CFI CKB LECT2 P4HB PCSK9 PRDX2 PTX3 SERPING1
